Paper: PMC9520664
Source: Rummagene, which extracts columns of genes from supplementary tables. Genes are given as human symbols even where the study used another organism, and not in the table's order.

Column: fimmu-13-938470.nxml--VSIG_Members
Caption: their functions, expression patterns, and roles in immunotherapy are summarized in Table 1 and **Table 2**  Diverse expression and function of VSIG family membersVSIG1VSIG2VSIG3VSIG4VSIG8TIGITVSIG10VSIG10L
Genes (8): VSIG4, VSIG8, VSIG2, TIGIT, VSIG10, VSIG1, IGSF11, VSIG10L
